Paper: PMC3526941
Source: Rummagene, which extracts columns of genes from supplementary tables. Genes are given as human symbols even where the study used another organism, and not in the table's order.

Column: v1.xml-Table_1-Unnamed_0
Genes (7): SIRT4, SIRT1, SIRT7, SIRT3, SIRT6, SIRT5, SIRT2
